Paper: PMC7595655
Gene lists read by software from the paper's tables and supplementary files (Rummagene). Names were converted to human gene symbols, whatever the organism studied; row order is not kept.

Column: Supplementary_Data5.xlsx-Table_SV-Unnamed_1
Caption: used as an internal control. The primer information of the miRNAs is presented in **Table SI**
Genes (848): ABCD1, ABCD2, ABCD3, ABCD4, ABL1, ACAA1, ACOT8, ACOX1, ACOX2, ACOX3, ACSL1, ACSL3, ACSL4, ACSL5, ACSL6, ACTB, ACTG1, ACVR1, ACVR2A, ACVR2B, ADCY1, ADCY2, ADCY3, ADCY5, ADCY6, ADCY7, ADCY9, ADIPOQ, ADIPOR2, AGAP2, AGPS, AGXT, AIFM1, AKT1, AKT1S1, AKT2, AKT3, AMACR, ANAPC1, ANAPC10, ANAPC11, ANAPC13, ANAPC2, ANAPC4, ANAPC5, ANAPC7, ANGPT1, ANGPT2, ANGPT4, ANPEP, APAF1, APPL1, ARAF, ARHGEF2, ARRB1, ASS1, ATF2, ATF4, ATF6B, ATG101, ATG12, ATG13, ATG5, ATM, ATP12A, ATP4A, ATP4B, ATP5F1B, ATP5F1C, ATP5F1D, ATP5MC2, ATP5MC3, ATP5ME, ATP5MG, ATP5PB, ATP5PD, ATP5PF, ATP6AP1, ATP6V0A1, ATP6V0A2, ATP6V0A4, ATP6V0B, ATP6V0C, ATP6V0D1, ATP6V0D2, ATP6V0E1, ATP6V0E2, ATP6V1A, ATP6V1B1, ATP6V1B2, ATP6V1C1, ATP6V1C2, ATP6V1D, ATP6V1E1, ATP6V1F, ATP6V1G1, ATP6V1G2, ATP6V1G3, ATP6V1H, BAAT, BAD, BAK1, BBC3, BCL2, BCL2A1, BCL2L1, BCL2L11, BCL6, BDNF, BID, BIRC2, BIRC3, BIRC5, BMP4, BMPR1A, BMPR1B, BMPR2, BNIP3, BRAF, BUB1, BUB3, C8orf44-SGK3, CACNA1A, CACNA1B, CACNA1C, CACNA1D, CACNA1E, CACNA1F, CACNA1G, CACNA1H, CACNA1I, CACNA1S, CACNA2D1, CACNA2D2, CACNA2D3, CACNA2D4, CACNB1, CACNB2, CACNB3, CACNB4, CACNG1, CACNG2, CACNG3, CACNG4, CACNG6, CACNG7, CACNG8, CALM1, CALM2, CALM3, CALML3, CALML4, CALML5, CALML6, CAMK4, CAMKK2, CAPN1, CAPN2, CASP10, CASP12, CASP2, CASP3, CASP6, CASP7, CASP8, CASP9, CAT, CAV1, CAV2, CAV3, CCL2, CCNA1, CCNA2, CCNB1, CCNB2, CCNB3, CCND1, CCND2, CCND3, CCNE1, CCNE2, CCNG2, CDC14A, CDC14B, CDC16, CDC23, CDC25A, CDC25B, CDC25C, CDC26, CDC27, CDC42, CDC6, CDC7, CDH5, CDK1, CDK2, CDK4, CDK6, CDKN1A, CDKN1B, CDKN1C, CDKN2A, CDKN2B, CDKN2D, CFLAR, CHAC1, CHAC2, CHEK1, CHUK, COX10, COX11, COX15, COX4I1, COX4I2, COX5A, COX6A1, COX6B1, COX6B2, COX7A2, COX7A2L, COX7B, COX7B2, COX8A, COX8C, COXFA4, COXFA4L2, CRAT, CREB1, CREB3, CREB3L1, CREB3L2, CREB3L3, CREB3L4, CREB5, CREBBP, CRK, CRKL, CROT, CSF1, CSF1R, CSF2RB, CSNK1E, CTNNB1, CTSB, CTSC, CTSD, CTSF, CTSH, CTSK, CTSO, CTSS, CTSV, CTSW, CTSZ, CUL1, CYC1, CYCS, DAB2IP, DAO, DBF4, DDIT3, DDO, DECR2, DFFA, DFFB, DIABLO, DUSP1, DUSP10, DUSP16, DUSP2, DUSP3, DUSP4, DUSP5, DUSP6, DUSP7, DUSP8, DUSP9, E2F1, E2F2, E2F3, E2F4, E2F5, ECH1, ECI2, ECSIT, EDN1, EFNA1, EFNA2, EFNA3, EFNA4, EFNA5, EGF, EGFR, EHHADH, EHMT1, EHMT2, EIF2AK3, EIF2S1, EIF4E, EIF4E1B, EIF4E2, EIF4EBP1, ELK1, ELK4, ENDOG, EP300, EPHA2, EPHX2, ERBB2, ERBB3, ERBB4, EREG, ERN1, ESPL1, FADD, FAR1, FAR2, FAS, FASLG, FBXO25, FBXO32, FGF1, FGF17, FGF18, FGF19, FGF2, FGF20, FGF21, FGF22, FGF23, FGF3, FGF5, FGF6, FGF7, FGF9, FGFR1, FGFR2, FGFR3, FGFR4, FLNA, FLNB, FLNC, FLT1, FLT3, FLT3LG, FLT4, FOS, FOXG1, FOXO1, FOXO3, FOXO4, FOXO6, FZR1, G6PC1, G6PC2, G6PC3, G6PD, GABARAP, GABARAPL1, GABARAPL2, GADD45A, GADD45B, GADD45G, GCLC, GCLM, GGCT, GGT1, GGT5, GGT6, GGT7, GNA12, GNG12, GNPAT, GPC1, GPX1, GPX2, GPX3, GPX5, GPX6, GPX7, GPX8, GRB2, GRM1, GSK3B, GSR, GSS, GSTA1, GSTA2, GSTA3, GSTA4, GSTK1, GSTM1, GSTM2, GSTM3, GSTM4, GSTM5, GSTO2, GSTP1, GSTT1, GSTT2, GSTT2B, GZMB, HACL1, HAO1, HAO2, HDAC1, HDAC2, HGF, HMGCL, HMGCLL1, HMOX1, HOMER1, HOMER2, HOMER3, HPGDS, HRAS, HRK, HSD17B4, HSP90AB1, HSP90B1, HSPA1A, HSPA1B, HSPA1L, HSPA2, HSPA8, HSPB1, HTRA2, ICAM1, IDH1, IDH2, IFNG, IGF1, IGF1R, IGF2, IKBKB, IKBKG, IL10, IL1A, IL1B, IL1R1, IL1R2, IL1RAP, IL3, IL3RA, IL6, IL7R, INSR, IRAK1, IRAK4, IRS1, IRS2, IRS4, ITGAV, ITGB3, ITPR1, ITPR2, ITPR3, JMJD7-PLA2G4B, JUN, JUND, KDR, KEAP1, KIT, KITLG, KL, KLF2, KRAS, LAMTOR3, LAP3, LHPP, LMNA, LMNB1, LMNB2, MAD1L1, MAD2L1, MAD2L2, MAP2K1, MAP2K2, MAP2K3, MAP2K4, MAP2K5, MAP2K6, MAP2K7, MAP3K1, MAP3K11, MAP3K12, MAP3K13, MAP3K14, MAP3K2, MAP3K20, MAP3K3, MAP3K4, MAP3K5, MAP3K6, MAP3K7, MAP3K8, MAP4K2, MAP4K3, MAP4K4, MAPK1, MAPK10, MAPK11, MAPK12, MAPK13, MAPK14, MAPK3, MAPK7, MAPK8, MAPK8IP1, MAPK8IP2, MAPK8IP3, MAPK9, MAPKAPK2, MAPKAPK3, MAPKAPK5, MAPT, MAX, MCL1, MCM2, MCM3, MCM4, MCM5, MCM6, MDM2, MECOM, MEF2A, MEF2C, MET, MGST1, MGST2, MGST3, MKNK1, MKNK2, MLYCD, MMP2, MPV17L, MPV17L2, MRAS, MTOR, MVK, MYC, MYD88, NAT8, NCF1, NCF2, NDUFA10, NDUFA11, NDUFA12, NDUFA2, NDUFA5, NDUFA6, NDUFA7, NDUFA8, NDUFA9, NDUFB2, NDUFB4, NDUFB5, NDUFB8, NDUFC1, NDUFC2, NDUFC2-KCTD14, NDUFS1, NDUFS2, NDUFS3, NDUFS4, NDUFS5, NDUFV3, NF1, NFATC1, NFATC3, NFKB1, NFKB2, NGFR, NLK, NOS2, NOS3, NOX1, NPPC, NQO1, NR4A1, NRAS, NTF3, NTF4, NTRK1, NTRK2, NUDT12, NUDT19, NUDT7, ODC1, ORC1, ORC2, ORC3, ORC4, ORC5, PAK1, PAK2, PAOX, PARP1, PARP2, PARP3, PARP4, PCK1, PCK2, PCNA, PDGFA, PDGFB, PDGFC, PDGFD, PDGFRA, PDGFRB, PDPK1, PECAM1, PECR, PEX10, PEX11A, PEX11B, PEX11G, PEX12, PEX13, PEX14, PEX16, PEX19, PEX2, PEX26, PEX3, PEX5, PEX5L, PEX6, PEX7, PGD, PGF, PHYH, PIAS4, PIK3CA, PIK3CB, PIK3CD, PIK3R1, PIK3R2, PIK3R3, PIPOX, PKMYT1, PLA2G4A, PLA2G4B, PLA2G4C, PLA2G4D, PLA2G4E, PLA2G4F, PLAT, PLK1, PLK2, PLK3, PLK4, PMAIP1, PMVK, PPA1, PPA2, PPARG, PPARGC1A, PPM1A, PPM1B, PPP3CA, PPP3CB, PPP3CC, PPP3R1, PPP3R2, PPP5C, PRDX1, PRF1, PRKAA1, PRKAA2, PRKAB1, PRKAB2, PRKACA, PRKACB, PRKACG, PRKAG2, PRKAG3, PRKCA, PRKCB, PRKCG, PRKCZ, PRKDC, PRMT1, PTEN, PTK2, PTPN13, PTPN5, PTPN7, PTPRR, PTTG1, PXMP4, RAC1, RAC2, RAC3, RAD21, RAF1, RAG1, RAG2, RAP1A, RAP1B, RAPGEF2, RASA1, RASA2, RASGRF1, RASGRF2, RASGRP1, RASGRP2, RASGRP3, RASGRP4, RB1, RB1CC1, RBL1, RBL2, RBX1, RELA, RELB, RHEB, RHOA, RIPK1, RPS6KA1, RPS6KA2, RPS6KA3, RPS6KA4, RPS6KA5, RPS6KA6, RPS6KB1, RPS6KB2, RPTOR, RRAS2, RRM1, RRM2, RRM2B, S1PR1, S1PR4, SCP2, SDC1, SDC2, SDC4, SDHA, SDHB, SDHC, SDHD, SELE, SEPTIN4, SESN1, SESN2, SESN3, SETD7, SFN, SGK1, SGK2, SGK3, SIRT1, SKP1, SKP2, SLC25A17, SLC27A2, SLC2A4, SMAD2, SMAD3, SMAD4, SMC1A, SMC1B, SMC3, SMS, SOD2, SOS1, SOS2, SPTA1, SPTAN1, SQSTM1, SRC, SRF, SRM, STAG1, STAG2, STAT3, STK11, STK3, STK4, STMN1, SUMO1, SUMO3, SUMO4, TAB1, TAB2, TAOK1, TAOK2, TAOK3, TEK, TFDP1, TFDP2, TGFA, TGFB1, TGFB2, TGFB3, TGFBR1, TGFBR2, THBD, TNF, TNFRSF10B, TNFRSF1A, TNFSF10, TP53, TP53AIP1, TPTEP2-CSNK1E, TRADD, TRAF1, TRAF2, TRAF6, TRPV4, TSC1, TSC2, TTK, TUBA1A, TUBA1B, TUBA1C, TUBA3C, TUBA4A, TUBA8, TUBAL3, TXN2, TXNDC12, ULK1, UQCR10, UQCR11, UQCRB, UQCRC1, UQCRC2, UQCRFS1, UQCRQ, USP7, VCAM1, VEGFA, VEGFB, VEGFC, VEGFD, WEE1, WEE2, XDH, XIAP, YWHAB, YWHAE, YWHAG, YWHAH, YWHAQ, YWHAZ
